Paper: PMC4265696
Gene lists read by software from the paper's tables and supplementary files (Rummagene). Names were converted to human gene symbols, whatever the organism studied; row order is not kept.

Column: ECAM2014-715937.pdf-3-Unnamed_1
Genes (22): TBX20, KCNJ11, KCNB1, CAV1, PRKCB, ADRA1A, ABCC6, SLC24A4, KCNE2, PRKG1, SLN, KCNAB1, TBX5, ATP2A1, SCN2A, PPP2R2A, CAV2, HCN4, CAMK2A, GATA4, PRKCG, JPH1
